Paper: PMC4167306
Source: Rummagene, which extracts columns of genes from supplementary tables. Genes are given as human symbols even where the study used another organism, and not in the table's order.

Column: 1755-8794-7-54.nxml--Unnamed_0
Caption: coefficients for the combined Ridge regression model are presented in Additional file 8: Table S**4**  The final mortality-predicting signature assessed using the Cox multivariate regression modelBMIFrailty index (ref. = non-frail)Pre-frailFrailTMEM70GADD45BNME4MBPCHEK2VKORC1LRCH3LTASH2D1B
Genes (9): CHEK2, GADD45B, LRCH3, LTA, MBP, NME4, SH2D1B, TMEM70, VKORC1

Column: 1755-8794-7-54-S3.xls-Sheet1-Unnamed_2
Caption: Cox univariate regression model are presented in Additional file 2: Table S1, and the **3**  Additional file 3: Table S2Table listing the 331 transcripts whose expression level remained as mortality predictors in the Cox multivariate model after adjusting for BMI, frailty index and cf-DNA level  Click here for file
Genes (310): AASDHPPT, AATF, ABCF1, ABHD14B, ABRACL, ACBD6, ACTN1, ADGRG1, ADORA2A, ADSS2, AGAP1, AGBL5, ANKRA2, ANKRD17, AP2B1, AP5M1, ARPC4, ASAP1, ATAD1, ATP13A1, ATP1A1, B9D2, BUB3, C17orf58, C19orf12, C19orf53, C1orf174, CALM2, CARHSP1, CCDC186, CCDC22, CCDC85B, CD63, CD74, CD86, CDK6, CERS5, CHD4, CHD6, CHEK2, CLPP, CNBP, COPS8, CPAP, CTSA, CTSO, CYRIB, DAXX, DEK, DENND10, DENR, DERL1, DNAJC5, DPM1, DSTN, DVL3, EAPP, EEF1A1, ELK1, ELOB, ELOVL5, ETFB, FBXL15, FBXO7, FCRLB, FECH, FERMT3, FIS1, FKBP2, FLOT2, FNIP2, FOXO3, G3BP2, GADD45B, GALNT10, GAR1, GIMAP2, GLRX3, GNA13, GNL1, GRIPAP1, GRK6, GSAP, GSDMD, GTF3C2, GTPBP8, GUCD1, GYPC, H1-10, H1-2, H2AC18, H2AC19, H2AC20, H2BC21, HAGH, HBD, HEBP2, HIBADH, HINFP, HLA-DPA1, HLA-DRA, HMG20B, HMGN1, HNRNPR, HSD17B8, ICAM3, IFI27L2, IFRD2, IKBKE, IL1RN, ILRUN, INF2, INPP5K, IQGAP1, IRAK1, ISOC1, IVNS1ABP, JKAMP, KIR2DL1, KIR2DL4, KIR3DL1, KLHL12, KLRF1, LAMTOR4, LARP7, LPXN, LRCH3, LRP3, LRP8, LTA, MAF1, MAP1LC3A, MAP2K2, MAP2K3, MAPK9, MBD3, MBIP, MBNL2, MBP, MED16, MED4, MICU1, MMADHC, MOB1A, MOGS, MPRIP, MRPL28, MRPL55, MTSS1, MVP, N4BP2L1, NAA50, NAE1, NAP1L1, NBPF11, NBPF14, NBPF3, NDUFAF7, NDUFB7, NFKBIA, NFU1, NIPSNAP2, NLRP3, NME4, NPLOC4, NUTF2, OCIAD1, ORMDL3, OSTC, P2RX4, PAFAH1B3, PAIP2, PDGFD, PIGH, PIK3C3, PIM1, PINK1, PIP4K2A, PLA2G15, PLA2G7, PLEKHA1, PLEKHO2, POC1B, POLR2J, POLR3H, PPCS, PPM1M, PPP1R15A, PPP4R3A, PPP6R3, PRKAR1A, PRKCB, PRMT6, PRRC1, PSD4, PTGDR, PTGES3, PTPN22, QTRT2, R3HDM1, RABAC1, RAC1, RALGAPA1, RALGPS1, RANBP1, RAPGEF6, RBBP7, RBM38, RDH14, RFXANK, RNF31, RNF44, RORA, RPL28, RPL35, RPS6KA1, RRAGC, RUNDC1, SCAP, SCYL1, SDHA, SEC61B, SELENOF, SEPTIN7, SERINC3, SERTAD1, SH2D1B, SIVA1, SLC25A25, SLC25A37, SLC25A38, SLC25A39, SLC30A5, SLC33A1, SLC35E3, SLC35H1, SLC66A3, SLC7A5, SLC9A1, SMIM14, SPRYD3, SPTLC1, SSU72, ST6GALNAC4, STAT5A, STK26, STRADB, STX7, TADA1, TAF1C, TAMM41, TATDN2, TBC1D13, TBC1D20, TBC1D9, TCP1, TENT2, TENT5C, TERF2IP, TFB2M, TM9SF2, TMEM131, TMEM43, TMEM59, TMEM70, TMUB2, TMX4, TOLLIP, TRAK1, TRAPPC11, TRAPPC6A, TRIP4, TRPV2, TSEN2, TUBB4B, TUG1, TWF2, U2AF1, UBE2B, UBE2J1, UBE2M, UBE2O, UBE2V2, UBQLN4, UBXN6, UNC45A, UROD, USP7, VCF1, VCPKMT, VMA12, VPS4B, WDR37, WDR48, WDR91, WIPF1, XPO1, XPR1, XRCC6, YPEL2, YWHAG, YY1, ZBTB17, ZC3H15, ZFAND6, ZNF408, ZNF428, ZNF524, ZUP1, ZWILCH

Column: 1755-8794-7-54-S2.xls-Sheet1-Unnamed_2
Caption: associated with survival in the Cox univariate regression model are presented in Additional file **2**  Additional file 2: Table S1A table listing the 478 transcripts whose expression level were associated with survival in the Cox univariate model  Click here for file
Genes (435): AASDHPPT, AATF, ABCF1, ABHD14B, ABRACL, ACBD6, ACTL6A, ACTN1, ADAT1, ADGRG1, ADM, ADORA2A, ADSS2, AGAP1, AGBL5, AGO4, ALG8, ANKRA2, ANKRD17, AP2B1, AP5M1, ARPC4, ASAP1, ATAD1, ATP13A1, ATP1A1, B9D2, BOLA2, BST2, BUB3, C14orf93, C17orf58, C19orf12, C19orf53, C1orf174, CALM2, CARHSP1, CBX3, CCDC186, CCDC22, CCDC85B, CCND3, CD244, CD37, CD63, CD74, CD86, CDK2, CDK6, CDKN2D, CERS5, CHD4, CHD6, CHEK2, CIAPIN1, CITED4, CLPP, CNBP, COPS8, CPAP, CRTC3, CSRNP1, CTSA, CTSH, CTSO, CYB5B, CYRIB, DARS1, DAXX, DEK, DENND10, DENR, DERL1, DHFR2, DNAJC5, DNM1L, DPM1, DSTN, DUT, DVL3, E2F2, EAPP, EEF1A1, ELK1, ELOB, ELOVL5, ERO1A, ETFB, EXOSC2, FAM222B, FBXL15, FBXO21, FBXO7, FBXW2, FCHSD2, FCRLB, FECH, FERMT3, FIS1, FKBP2, FLOT2, FNIP2, FOXO3, G3BP2, GADD45B, GALNT10, GAR1, GIMAP2, GLRX3, GNA13, GNL1, GPI, GRAP, GRIPAP1, GRK6, GSAP, GSDMD, GSK3B, GTF3C2, GTPBP8, GUCD1, GYPC, H1-10, H1-2, H2AC18, H2AC19, H2AC20, H2BC21, HADHA, HAGH, HBD, HEBP2, HIBADH, HINFP, HLA-A, HLA-DPA1, HLA-DPB1, HLA-DRA, HMG20B, HMGN1, HNRNPR, HSD17B8, ICAM3, IER2, IER3, IFI27L2, IFRD2, IKBKE, IL1RN, ILRUN, IMMT, INF2, INPP5K, INVS, IQGAP1, IRAK1, ISG15, ISOC1, ITFG1, IVNS1ABP, JAK1, JKAMP, KAT8, KIR2DL1, KIR2DL3, KIR2DL4, KIR3DL1, KLHL12, KLRD1, KLRF1, LAMTOR4, LARP7, LGTN, LIME1, LPXN, LRCH3, LRP3, LRP8, LRRC28, LTA, MAF1, MAP1LC3A, MAP2K2, MAP2K3, MAPK3, MAPK9, MAPKAP1, MBD3, MBIP, MBNL2, MBP, MCEMP1, MED16, MED4, MICU1, MMADHC, MMP25, MOB1A, MOGS, MPDU1, MPO, MPRIP, MRI1, MRPL28, MRPL55, MRPS27, MTSS1, MVP, MYDGF, MYL6B, MYO9A, N4BP2L1, NAA50, NACC2, NAE1, NAP1L1, NBPF11, NBPF14, NBPF3, NCLN, NDUFAF7, NDUFB7, NFKBIA, NFU1, NIN, NINJ1, NIPSNAP2, NKAPD1, NLRP3, NME4, NPLOC4, NUTF2, NXT1, OCIAD1, ORMDL3, OSTC, P2RX4, PAFAH1B3, PAIP2, PARL, PBX2, PDGFD, PEX16, PFKP, PIGH, PIK3C3, PIM1, PIM2, PINK1, PIP4K2A, PKP4, PLA2G15, PLA2G7, PLEKHA1, PLEKHO2, POC1B, POLG, POLR2J, POLR3H, PPCS, PPIA, PPM1M, PPP1R15A, PPP4R3A, PPP6R3, PRF1, PRKAR1A, PRKCB, PRMT6, PRP4K, PRR5L, PRRC1, PSD4, PSTPIP1, PTGDR, PTGES3, PTPN22, PUM1, QTRT2, R3HDM1, RABAC1, RAC1, RALGAPA1, RALGPS1, RANBP1, RAPGEF6, RBBP7, RBM38, RDH14, RETN, RFXANK, RGL4, RHOC, RMDN3, RNF31, RNF44, RORA, RPL28, RPL35, RPLP1, RPS10, RPS29, RPS6KA1, RRAGC, RSPRY1, RUNDC1, S100P, SCAP, SCYL1, SDHA, SEC61B, SELENOF, SEPHS1, SEPTIN7, SERGEF, SERINC3, SERTAD1, SFXN4, SH2D1B, SIVA1, SLC25A25, SLC25A37, SLC25A38, SLC25A39, SLC30A5, SLC33A1, SLC35E1, SLC35E3, SLC35H1, SLC66A3, SLC7A5, SLC9A1, SLFN11, SMIM14, SMYD4, SNRNP35, SNRPD2, SNW1, SOCS2, SOCS3, SPRYD3, SPTLC1, SRPK2, SRSF5, SSU72, ST6GALNAC4, STAT5A, STK26, STOML2, STRADB, STX7, SUMF2, TADA1, TAF1C, TAMM41, TATDN2, TBC1D13, TBC1D20, TBC1D9, TCP1, TDG, TENT2, TENT5A, TENT5C, TERF2IP, TFB2M, TGIF1, THUMPD1, TIAL1, TM9SF2, TMEM127, TMEM131, TMEM43, TMEM59, TMEM70, TMEM91, TMUB2, TMX4, TOLLIP, TRAK1, TRAPPC11, TRAPPC3, TRAPPC6A, TRIP4, TRPV2, TSEN2, TUBB4B, TUG1, TWF2, U2AF1, UBALD2, UBE2B, UBE2J1, UBE2M, UBE2O, UBE2V2, UBQLN4, UBTD1, UBXN6, UNC45A, UPF3A, UPF3B, UPP1, UROD, USP7, VAT1, VCF1, VCPKMT, VDAC1, VKORC1, VMA12, VPS4B, VPS51, WDR11, WDR37, WDR48, WDR91, WIPF1, XPO1, XPR1, XRCC6, YPEL2, YWHAG, YY1, ZBTB17, ZC3H15, ZFAND6, ZNF185, ZNF23, ZNF408, ZNF428, ZNF524, ZNF787, ZUP1, ZWILCH

Column: 1755-8794-7-54-S8.docx-0-Variable
Caption: and regression coefficients for the combined Ridge regression model are presented in Additional file **8**  Additional file 8: Table S4Displaying the results of the Ridge regression model performed with the conventional predictors and transcriptomic data (the combined model)  Click here for file
Genes (15): AGAP1, CDK6, CHEK2, GADD45B, IFRD2, IL1RN, KIR2DL1, LRCH3, LTA, MBP, NME4, RALGPS1, SH2D1B, TMEM70, VKORC1
